Paper: PMC11846634
Source: Rummagene, which extracts columns of genes from supplementary tables. Genes are given as human symbols even where the study used another organism, and not in the table's order.

Column: PLB-27-265-s001.docx-0-Abbreviations
Genes (17): CA8, CA3, C12orf57, C3, CA2, C5, CA9, CA4, CA5A, C6, C7, C2, C9, C4A, CA6, CA1, CA7
